Paper: PMC12363384 (part 20 of 22)
Gene lists read by software from the paper's tables and supplementary files (Rummagene). Names were converted to human gene symbols, whatever the organism studied; row order is not kept.

Column: FSB2-39-e70951-s009.xlsx-DS5_14-Unnamed_11
Genes (913): A2M, A2ML1, ABCB6, ACE, ACHE, ACP3, ACTG1, ADAM15, ADAM9, ADAMTS1, ADAMTS10, ADAMTS12, ADAMTS14, ADAMTS15, ADAMTS17, ADAMTS19, ADAMTS2, ADAMTS20, ADAMTS3, ADAMTS4, ADAMTS5, ADAMTS6, ADAMTS7, ADAMTS8, ADAMTS9, ADAMTSL1, ADAMTSL2, ADAMTSL3, ADAMTSL4, ADAMTSL5, ADGRB1, ADGRB2, ADGRB3, ADGRE5, ADGRG1, ADGRL1, ADGRL2, ADGRL3, ADM, ADPGK, ADPRH, AGA, AGGF1, AGO2, AGR2, AGRN, AGT, AHNAK, AHSG, ALDOA, ALKAL2, ALPL, AMH, AMY2B, ANGPT2, ANGPT4, ANGPTL2, ANGPTL4, ANGPTL8, ANKH, ANPEP, ANXA1, ANXA2, AP3B1, APLN, APOA1, APOD, APOE, APOL3, APOLD1, APOM, APOO, APP, AQP4, AREG, ARRDC1, ARRDC4, ARSK, ASAH1, ASIP, ASPN, ATRN, AZGP1, B2M, B3GAT1, BAG6, BCHE, BLOC1S5, BLOC1S6, BMP1, BMP2, BMP4, BMP6, BMP7, BPIFB1, BTC, BTD, C1QA, C1QB, C1QBP, C1QL1, C1QTNF1, C1QTNF3, C1QTNF5, C1QTNF6, C1QTNF7, C1R, C1S, C2, C3, C4A, C7, CA11, CALR, CALU, CASK, CASP6, CBLN3, CCBE1, CCDC126, CCDC3, CCDC39, CCDC40, CCDC80, CCK, CCL1, CCL14, CCL2, CCL22, CCL25, CCL3, CCL5, CCL8, CCN1, CCN2, CCN3, CCN4, CCN5, CCN6, CD109, CD14, CD163, CD1D, CD274, CD34, CD44, CD46, CD47, CD63, CD74, CD86, CD9, CD99, CD99L2, CELA1, CEMIP, CES4A, CFAP43, CFAP45, CFAP54, CFB, CFD, CFH, CFI, CFP, CHGA, CHID1, CHRD, CHRDL1, CHSY1, CKB, CLCF1, CLEC3B, CLSTN1, CLU, CMTM8, CNPY4, CNTFR, COCH, COL11A1, COL11A2, COL12A1, COL13A1, COL14A1, COL16A1, COL18A1, COL1A1, COL1A2, COL23A1, COL26A1, COL27A1, COL2A1, COL3A1, COL4A1, COL4A2, COL4A3, COL4A4, COL4A5, COL4A6, COL5A1, COL5A2, COL5A3, COL6A2, COL6A3, COL8A1, COL8A2, COPA, CP, CPA3, CPA5, CPAMD8, CPD, CPE, CPM, CPN1, CPQ, CPXM1, CREG1, CRELD2, CRHBP, CRIM1, CRIPTO, CRISPLD1, CRISPLD2, CRTAP, CRY2, CRYAB, CSF1, CSF3, CST3, CST6, CST7, CTF1, CTSB, CTSC, CTSD, CTSF, CTSH, CTSK, CTSL, CTSO, CTSS, CTSV, CTSW, CTSZ, CWH43, CX3CL1, CXCL10, CXCL12, CXCL14, CXCL16, CXCL8, CXCL9, CYB5D2, DAG1, DBP, DCN, DDT, DHRS11, DHRS13, DICER1, DIPK2A, DIPK2B, DKK1, DKK3, DNAAF11, DNAAF2, DNAAF4, DNAH11, DNAH5, DNAH9, DNAJC9, DNASE1, DPCD, DPP4, DPT, DPYSL3, ECM1, ECM2, EDN1, EDN3, EFEMP1, EFEMP2, EFNA1, EGFL7, EGFL8, EGFLAM, ELFN1, ELN, EMID1, EMILIN1, EMILIN2, EMILIN3, ENDOU, ENG, ENHO, ENPEP, ENPP1, ENPP2, ENPP3, ENTPD5, ENTPD6, EPDR1, ERAP1, ERAP2, ERBB3, EREG, ERO1A, ESM1, EVA1C, EXT2, F10, F13A1, F2, F3, F5, F8, FABP5, FAM151B, FAM174C, FAM20A, FAM3A, FAM3B, FAM3C, FAM3D, FAP, FAU, FBLN1, FBLN2, FBLN5, FBLN7, FBN1, FBN2, FCGRT, FGF1, FGF10, FGF18, FGF2, FGF23, FGF7, FGF9, FGFBP1, FGL1, FGL2, FJX1, FKBP1A, FKRP, FLRT2, FLT3LG, FMOD, FN1, FNDC4, FNDC5, FOLR1, FST, FSTL1, FSTL3, FUCA2, FURIN, FZD10, FZD9, GAL, GALNT1, GARS1, GAS6, GATD1, GDF1, GDF10, GDF11, GDF15, GDF6, GDNF, GFOD2, GGH, GHR, GLA, GLB1, GLIPR1, GLIPR2, GNAS, GNPTG, GPC1, GPI, GPLD1, GPRC5A, GPRC5B, GPRC5C, GPX3, GPX7, GREM1, GRN, GRP, GSDMD, GSN, GUSB, GZMB, HAPLN3, HAS2, HAS3, HBEGF, HDGF, HEXD, HFE, HGF, HGFAC, HHIP, HHIPL1, HMCN1, HMGB1, HMGB2, HNRNPA2B1, HP, HPSE, HSD11B1L, HSP90AB1, HSPA4, HSPA8, HSPB6, HSPBP1, HSPG2, HTRA1, HTRA3, HYAL1, IDE, IFI30, IFI35, IGF1, IGF2, IGFBP1, IGFBP2, IGFBP3, IGFBP4, IGFBP5, IGFBP6, IGFBP7, IGFBPL1, IGIP, IGSF10, IHH, IL12A, IL15, IL16, IL17B, IL18, IL18BP, IL1A, IL1B, IL1R2, IL1RN, IL23A, IL33, IL34, IL4I1, IL6, IL6R, IMPG2, INHBA, INHBB, ISG15, ISLR, ISM1, ITGAM, ITIH4, ITIH5, ITM2B, JAM3, JCHAIN, JHY, KATNIP, KCNMA1, KCP, KERA, KIF27, KIRREL3, KIT, KITLG, KLK1, KLK10, KLK4, KNG1, KRT10, LAMA2, LAMA3, LAMA4, LAMA5, LAMB1, LAMB2, LAMC1, LAMC2, LAMC3, LAMP2, LCAT, LCN2, LDLR, LGALS1, LGALS3, LGALS3BP, LGALS9, LGI2, LGI4, LGMN, LGR4, LHB, LIF, LINGO1, LIPG, LIPH, LMAN2, LNPEP, LOX, LOXL1, LOXL2, LOXL3, LOXL4, LPL, LRIG1, LRIG2, LRP8, LRRC15, LRRC17, LRRC24, LRRC32, LRRC3B, LRRN1, LRRN2, LRRTM3, LTB, LTBP1, LTBP2, LTBP3, LTBP4, LTF, LUM, LVRN, LXN, LY96, MANF, MAPT, MASP2, MATN2, MATN3, MATN4, MDK, MERTK, METRN, METRNL, MFAP2, MFAP4, MFAP5, MFGE8, MGAT4A, MGAT5, MGP, MIA, MIF, MINPP1, MMP11, MMP14, MMP15, MMP17, MMP19, MMP2, MMP28, MMP7, MMRN2, MOXD1, MR1, MSMP, MSR1, MST1, MSTN, MTCL1, MTCL2, MUSTN1, MYDGF, MYOC, NAGLU, NAMPT, NAXE, NDNF, NDP, NENF, NEU1, NGF, NGRN, NHERF1, NID1, NID2, NLRP3, NME5, NME7, NMI, NOG, NOTUM, NPC1, NPC2, NPEPPS, NPNT, NPPB, NPPC, NPY, NRG1, NRG2, NRROS, NRTN, NSUN2, NTF3, NTN1, NTN4, NTS, NUCB1, NXPE3, NXPH3, NXPH4, ODAD4, OFD1, OGN, OLFM2, OLFML1, OLFML2A, OLFML2B, OLFML3, OLR1, ORM1, OVGP1, PAG1, PAM, PAMR1, PAPLN, PAPPA, PCOLCE, PCSK6, PCYOX1, PCYOX1L, PDCD6IP, PDGFA, PDGFB, PDGFC, PDGFD, PDIA3, PDIA4, PECAM1, PENK, PGF, PGK1, PGRMC1, PI15, PI16, PI3, PIGR, PIK3IP1, PIP, PKD2, PKDCC, PKHD1, PLA2G10, PLA2G15, PLA2G6, PLA2G7, PLA2R1, PLAA, PLAC9, PLAT, PLAU, PLBD1, PLBD2, PLOD1, PLOD2, PLOD3, PLTP, PM20D1, PMEL, PODN, PODNL1, POMC, PON2, PON3, POSTN, PPIA, PPT1, PPT2, PRADC1, PRELP, PRF1, PRG4, PRL, PROCR, PROM1, PROM2, PROS1, PROZ, PRRG1, PRRG2, PRRG4, PRSS12, PRSS22, PRSS23, PRSS35, PRSS53, PRXL2A, PSAP, PTGDS, PTGIS, PTHLH, PTN, PTX3, PXDN, PYCARD, PYY, QPCT, QSOX1, QSOX2, RAB11A, RAB5B, RAP1GDS1, RAP2B, RARRES1, RARRES2, RBP4, REG4, RELN, RLF, RNASE1, RNASE10, RNASE12, RNASE4, RNASE6, RNASET2, RNH1, RNLS, RNPEP, RSPO3, RTN4RL2, S100A12, S100A13, S100A14, S100A16, S100A4, S100B, SBSN, SBSPON, SCARA3, SCG5, SCNN1A, SCUBE1, SCUBE2, SDC1, SDF2, SELENOP, SELENOS, SELP, SEMA3A, SEMA3C, SEMA3D, SEMA4D, SERPINA11, SERPINB1, SERPINB2, SERPINB5, SERPINB6, SERPINB8, SERPINB9, SERPINC1, SERPINE1, SERPINE2, SERPINF1, SERPING1, SERPINH1, SERPINI1, SF3A2, SFN, SFRP1, SFRP2, SFRP4, SFRP5, SFTA2, SLC2A4, SLC30A3, SLIT2, SLIT3, SLPI, SMIM20, SMOC1, SMOC2, SMPD1, SMPD3, SMPDL3A, SMPDL3B, SMS, SNAPIN, SNX18, SOD3, SORL1, SPAG17, SPAG6, SPARC, SPARCL1, SPATA20, SPATA6, SPOCK1, SPOCK2, SPON1, SPON2, SPP1, SPX, SRGN, SRI, SRPX2, SSC5D, ST14, ST3GAL1, ST3GAL2, ST8SIA2, ST8SIA4, STC1, STC2, STK36, STX2, SULF1, SULF2, SUSD2, SVBP, TAC3, TACSTD2, TBC1D15, TCN2, TCTN1, TEK, TFF3, TFPI, TFPI2, TFRC, TG, TGFB1, TGFB2, TGFB3, TGFBI, TGFBR3, TGM2, THBS1, THBS2, THBS3, THBS4, THEM6, THPO, THSD4, THSD7A, TIMP2, TIMP3, TIMP4, TINAGL1, TLR3, TMEFF1, TMEM98, TMPRSS6, TMSB4X, TMX1, TNC, TNFAIP6, TNFRSF11B, TNFRSF1A, TNFSF10, TNFSF12, TNFSF13, TNR, TNXB, TOR2A, TPT1, TRH, TSKU, TUB, TUFT1, TULP1, TULP2, TULP3, TWSG1, TXN, UTP11, VANGL1, VASH1, VASN, VCAN, VEGFA, VEGFB, VEGFC, VGF, VIT, VLDLR, VWA1, VWA7, VWCE, VWF, WFDC1, WFDC2, WFDC3, WIF1, WNT10B, WNT11, WNT16, WNT2, WNT2B, WNT4, WNT5A, WNT5B, WNT6, WNT7A, WNT7B, WNT9A, WWP2, XDH, XYLT1, XYLT2, YBX1

Column: FSB2-39-e70951-s009.xlsx-DS5_15-Unnamed_11
Genes (900): A2M, A2ML1, ABCB6, ACE, ACHE, ACP3, ACTG1, ADAM15, ADAM9, ADAMTS1, ADAMTS10, ADAMTS12, ADAMTS14, ADAMTS15, ADAMTS17, ADAMTS19, ADAMTS2, ADAMTS20, ADAMTS3, ADAMTS4, ADAMTS5, ADAMTS6, ADAMTS7, ADAMTS8, ADAMTS9, ADAMTSL1, ADAMTSL2, ADAMTSL3, ADAMTSL4, ADAMTSL5, ADGRB1, ADGRB2, ADGRB3, ADGRE5, ADGRG1, ADGRL1, ADGRL2, ADGRL3, ADM, ADPGK, ADPRH, AGA, AGGF1, AGO2, AGR2, AGRN, AGT, AHNAK, ALDOA, ALKAL2, ALPL, AMH, AMY2B, ANGPT2, ANGPT4, ANGPTL1, ANGPTL2, ANGPTL4, ANGPTL8, ANKH, ANOS1, ANPEP, ANXA1, ANXA2, AP3B1, APLN, APOA1, APOD, APOE, APOL3, APOLD1, APOM, APOO, APP, AQP4, AREG, ARRDC1, ARRDC4, ARSK, ASAH1, ASIP, ASPN, ATRN, AZGP1, B2M, B3GAT1, BAG6, BCHE, BLOC1S5, BLOC1S6, BMP1, BMP2, BMP4, BMP6, BMP7, BPIFB1, BTC, BTD, C1QA, C1QB, C1QBP, C1QTNF1, C1QTNF3, C1QTNF5, C1QTNF6, C1QTNF7, C1R, C1RL, C1S, C2, C3, C4A, C7, CA11, CALR, CALU, CASK, CASP6, CBLN2, CBLN3, CCBE1, CCDC126, CCDC3, CCDC39, CCDC40, CCDC80, CCK, CCL1, CCL11, CCL14, CCL2, CCL22, CCL25, CCL3, CCL5, CCL8, CCN1, CCN2, CCN3, CCN4, CCN5, CCN6, CD109, CD14, CD163, CD1D, CD274, CD34, CD44, CD46, CD47, CD63, CD74, CD86, CD9, CD99, CD99L2, CELA1, CEMIP, CFAP43, CFAP45, CFAP54, CFB, CFD, CFH, CFI, CFP, CHGA, CHID1, CHRD, CHRDL1, CHSY1, CKB, CLCF1, CLEC3B, CLSTN1, CLU, CMTM8, CNPY4, CNTFR, COCH, COL11A1, COL11A2, COL12A1, COL13A1, COL14A1, COL16A1, COL18A1, COL1A1, COL1A2, COL23A1, COL26A1, COL27A1, COL2A1, COL3A1, COL4A1, COL4A2, COL4A3, COL4A4, COL4A5, COL4A6, COL5A1, COL5A2, COL5A3, COL6A2, COL6A3, COL8A2, COPA, CP, CPA3, CPA5, CPA6, CPAMD8, CPD, CPE, CPM, CPN1, CPQ, CPXM1, CREG1, CRELD2, CRIM1, CRIPTO, CRISPLD1, CRISPLD2, CRTAP, CRY2, CRYAB, CSF1, CST3, CST6, CST7, CTF1, CTSB, CTSC, CTSD, CTSF, CTSH, CTSK, CTSL, CTSO, CTSS, CTSV, CTSW, CTSZ, CWH43, CX3CL1, CXCL10, CXCL12, CXCL14, CXCL16, CXCL8, CXCL9, CYB5D2, DAG1, DBP, DCN, DDT, DHRS11, DHRS13, DICER1, DIPK2A, DIPK2B, DKK1, DKK2, DKK3, DNAAF11, DNAAF2, DNAAF4, DNAH11, DNAH5, DNAH9, DNAJC9, DNASE1, DPCD, DPP4, DPT, DPYSL3, ECM1, ECM2, EDN1, EDN2, EFEMP1, EFEMP2, EFNA1, EGFL7, EGFL8, EGFLAM, ELFN1, ELN, EMID1, EMILIN1, EMILIN2, EMILIN3, ENDOU, ENG, ENHO, ENPP1, ENPP2, ENPP3, ENTPD5, ENTPD6, EPDR1, ERAP1, ERAP2, ERBB3, EREG, ERO1A, ESM1, EVA1C, EXT2, F10, F2, F3, F5, F8, FABP5, FAM151B, FAM174C, FAM20A, FAM3A, FAM3B, FAM3C, FAM3D, FAP, FAU, FBLN1, FBLN2, FBLN5, FBN1, FBN2, FCGRT, FGF1, FGF10, FGF18, FGF2, FGF23, FGF7, FGF9, FGFBP1, FGL1, FGL2, FJX1, FKBP1A, FKRP, FLRT2, FLRT3, FLT3LG, FMOD, FN1, FNDC4, FNDC5, FOLR1, FRZB, FST, FSTL1, FSTL3, FUCA2, FURIN, FZD10, FZD9, GAL, GALNT1, GARS1, GAS6, GATD1, GDF1, GDF11, GDF15, GDF6, GDNF, GFOD2, GHR, GLA, GLB1, GLIPR1, GLIPR2, GNAS, GNPTG, GPC1, GPI, GPLD1, GPRC5A, GPRC5B, GPRC5C, GPX3, GPX7, GREM1, GRN, GRP, GSDMD, GSN, GUSB, GZMB, HAPLN3, HAS2, HAS3, HBEGF, HDGF, HEXD, HFE, HGF, HGFAC, HHIP, HMCN1, HMGB1, HMGB2, HNRNPA2B1, HP, HPSE, HSD11B1L, HSP90AB1, HSPA4, HSPA8, HSPB6, HSPBP1, HSPG2, HTRA1, HTRA3, HYAL1, IDE, IFI30, IFI35, IGF1, IGF2, IGFBP1, IGFBP2, IGFBP3, IGFBP4, IGFBP5, IGFBP6, IGFBP7, IGFBPL1, IGIP, IGSF10, IHH, IL12A, IL15, IL16, IL17B, IL18, IL18BP, IL1A, IL1B, IL1R2, IL1RN, IL23A, IL33, IL34, IL4I1, IL6, IL6R, IMPG2, INHBA, INHBB, ISG15, ISLR, ITGAM, ITIH4, ITIH5, ITM2B, JAM3, JCHAIN, JHY, KATNIP, KCNMA1, KCP, KIF27, KIRREL3, KIT, KITLG, KLK1, KLK10, KLK4, KNG1, KRT10, LAMA2, LAMA3, LAMA4, LAMA5, LAMB1, LAMB2, LAMC1, LAMC2, LAMC3, LAMP2, LCAT, LDLR, LGALS1, LGALS3, LGALS3BP, LGALS9, LGI2, LGI4, LGMN, LGR4, LHB, LIF, LINGO1, LIPG, LMAN2, LNPEP, LOX, LOXL1, LOXL2, LOXL3, LOXL4, LPL, LRIG1, LRIG2, LRP8, LRRC15, LRRC17, LRRC24, LRRC32, LRRC3B, LRRN1, LRRN2, LRRTM3, LTB, LTBP1, LTBP2, LTBP3, LTBP4, LTF, LUM, LVRN, LXN, LY96, MANF, MAPT, MASP1, MASP2, MATN2, MATN3, MATN4, MDK, MERTK, METRN, METRNL, MFAP2, MFAP4, MFAP5, MFGE8, MGAT4A, MGAT5, MGP, MIA, MIF, MINPP1, MMP11, MMP14, MMP15, MMP17, MMP19, MMP2, MMP25, MMP28, MMP7, MMRN2, MOXD1, MR1, MSMP, MSR1, MST1, MTCL1, MTCL2, MUSTN1, MYDGF, MYOC, NAGLU, NAMPT, NAXE, NDNF, NDP, NENF, NEU1, NGF, NGRN, NHERF1, NID1, NID2, NLRP3, NME5, NME7, NMI, NOG, NPC1, NPC2, NPEPPS, NPNT, NPPC, NRG1, NRG2, NRROS, NRTN, NSUN2, NTF3, NTN1, NTN4, NTS, NUCB1, NXPE3, NXPH3, NXPH4, ODAD4, OFD1, OGN, OLFM2, OLFML1, OLFML2A, OLFML2B, OLFML3, OLR1, ORM1, OSM, OVGP1, PAG1, PAM, PAMR1, PAPLN, PAPPA, PCOLCE, PCSK6, PCYOX1, PCYOX1L, PDCD6IP, PDGFA, PDGFB, PDGFC, PDGFD, PDIA3, PDIA4, PECAM1, PENK, PGF, PGK1, PGRMC1, PI15, PI16, PIGR, PIK3IP1, PIP, PKD2, PKDCC, PKHD1, PLA2G10, PLA2G15, PLA2G6, PLA2G7, PLA2R1, PLAA, PLAC9, PLAT, PLAU, PLBD1, PLBD2, PLOD1, PLOD2, PLOD3, PLTP, PM20D1, PODN, PODNL1, POMC, PON2, PON3, POSTN, PPIA, PPT1, PPT2, PRADC1, PRELP, PRF1, PRG4, PROCR, PROM1, PROM2, PROS1, PROZ, PRRG1, PRRG2, PRRG4, PRSS12, PRSS23, PRSS35, PRSS53, PRXL2A, PSAP, PTGDS, PTGIS, PTHLH, PTN, PTX3, PXDN, PYCARD, PYY, QPCT, QSOX1, QSOX2, RAB11A, RAB5B, RAP1GDS1, RAP2B, RARRES1, RARRES2, RBP4, RELN, RLF, RNASE1, RNASE10, RNASE12, RNASE4, RNASE6, RNASET2, RNH1, RNLS, RNPEP, RSPO1, RSPO3, RTN4RL2, S100A12, S100A13, S100A14, S100A16, S100A4, S100B, SBSN, SBSPON, SCARA3, SCG5, SCNN1A, SCUBE1, SCUBE2, SDC1, SDF2, SELENOP, SELENOS, SELP, SEMA3A, SEMA3C, SEMA3D, SEMA4D, SERPINA5, SERPINB1, SERPINB2, SERPINB5, SERPINB6, SERPINB8, SERPINB9, SERPINC1, SERPINE1, SERPINE2, SERPINF1, SERPING1, SERPINH1, SERPINI1, SF3A2, SFN, SFRP1, SFRP2, SFRP4, SFRP5, SFTA2, SLC2A4, SLC30A3, SLIT2, SLIT3, SMIM20, SMOC1, SMOC2, SMPD1, SMPD3, SMPDL3A, SMPDL3B, SMS, SNAPIN, SNX18, SOD3, SORL1, SPAG17, SPAG6, SPARC, SPARCL1, SPATA20, SPATA6, SPOCK1, SPOCK2, SPON1, SPON2, SPP1, SPX, SRGN, SRI, SRPX2, SSC5D, ST14, ST3GAL1, ST3GAL2, ST8SIA2, ST8SIA4, STC1, STC2, STK36, STX2, SULF1, SULF2, SUSD2, SVBP, TAC3, TACSTD2, TBC1D15, TCN2, TCTN1, TEK, TFF3, TFPI, TFPI2, TFRC, TG, TGFB1, TGFB2, TGFB3, TGFBI, TGFBR3, TGM2, THBS1, THBS2, THBS3, THBS4, THEM6, THPO, THSD4, THSD7A, TIMP2, TIMP3, TIMP4, TINAGL1, TLR3, TMEFF1, TMEM98, TMPRSS6, TMSB4X, TMX1, TNC, TNF, TNFAIP6, TNFRSF11B, TNFRSF1A, TNFSF10, TNFSF12, TNFSF13, TNFSF13B, TNR, TNXB, TOR2A, TPT1, TRH, TSKU, TUB, TUFT1, TULP1, TULP2, TULP3, TWSG1, TXN, UTP11, VANGL1, VASH1, VASN, VCAN, VEGFA, VEGFB, VEGFC, VGF, VIT, VLDLR, VWA1, VWA7, VWCE, VWF, WFDC1, WFDC2, WFDC3, WIF1, WNT11, WNT16, WNT2, WNT2B, WNT4, WNT5A, WNT5B, WNT6, WNT7B, WNT9A, WWP2, XDH, XYLT1, XYLT2, YBX1
